Paper: PMC6585258
Gene lists read by software from the paper's tables and supplementary files (Rummagene). Names were converted to human gene symbols, whatever the organism studied; row order is not kept.

Column: jnnp-2018-320151.nxml--CSF_biomarker
Caption: group levels of FGF-5, FGF-19 and SPOCK1 in MSA compared with PSP and CBS (**table 2**)  Disease-specific summary statistics of significant PEA CSF biomarkersFGF-5MSR1VWC2VEGF-AADAM22DNERUNC5CADAM23SPOCK1N2DL-2FGF-19
Genes (8): ADAM22, ADAM23, DNER, FGF19, MSR1, SPOCK1, UNC5C, VWC2

Column: jnnp-2018-320151.nxml--Associated_gene
Genes (11): ADAM22, ADAM23, DNER, FGF19, FGF5, MSR1, SPOCK1, ULBP2, UNC5C, VEGFA, VWC2
